Gene lists read by software from the paper's tables and supplementary files (Rummagene). Names were converted to human gene symbols, whatever the organism studied; row order is not kept.

Genes (2209): IL18, DMBX1, LAMA2, DUS4L, SLC40A1, DNASE1L1, RAB24, ARL17B, PSAT1, GTPBP4, TGDS, SGK3, SPAG6, UNC5A, CCDC88C, SCN9A, SYNCRIP, CFAP119, NPTX1, JAG1, CSPG4, HOXC4, SLC25A30, SIPA1, PPIC, KCNJ12, MCM10, BMI1, PGK1, MND1, CASP8, SERPINF1, CRAT, CACNB4, PTPN21, BLVRA, FBXL17, SSR4, MTCL2, STARD9, RFFL, SDC2, EPB41L3, LTK, RGS10, MICU1, CDH7, MXRA8, GDF7, PROB1, TMEM145, CKMT1B, LDLR, PSMD1, NOS2, TSPAN15, RRS1, AACS, EFHD2, TSHZ1, SORBS2, PLXND1, HLF, PLEKHA1, GNAZ, PABPC1, TNRC6B, GSR, FAM174B, PLPBP, NID1, RASGEF1B, TMEM70, PSMC2, ADGRA2, PITPNM3, ST6GALNAC3, UBR1, HSPB1, PARP12, CAPZA2, ALDH1A2, LSM7, ZNF823, MAP1B, TMLHE, NXT1, VEGFA, RALBP1, TIMM8B, GPRC5C, FTL, LILRA6, CSTF1, MTOR, SYPL1, STK32C, KCTD3, SS18, SORCS2, KCNJ4, ANO8, TBX1, TCFL5, STK3, POLR2D, SEMA3D, DMTN, SUPT20H, MTF1, UPF2, PLAGL1, CUL4A, CBL, DNAJC12, MGAT3, RHPN2, TVP23C, AAK1, RASA3, NCOA5, RECQL5, ADAMTS2, SERTAD3, RPS6KA5, MED12, LOX, DTX4, CENPV, GSTM2, MECOM, ABTB3, NR2F1, TPMT, DMAC2, SLCO4A1, PMEPA1, ST6GALNAC5, AP5Z1, ANK1, POU3F2, LRIG1, RFXAP, ABCD2, RIPK1, INSYN1, XKR5, CADPS, PCSK7, FN3K, TRIM52, ZNF44, FUOM, TTLL3, ZNF503, LIN28B, PGM5, CRMP1, WDR45, KLF4, EPG5, PRAME, KAZN, NDRG3, RPL9, KCNA2, RB1, SKIC2, CD37, SAR1B, CTSH, PLXNB2, TMOD2, KNDC1, UPRT, DLC1, PDE4B, GOLGA5, INTS6L, PROSER2, TRIM4, PIP4P2, MNX1, WDR35, SUMO2, MCMBP, KIF5B, BAG4, CORO1B, SLC1A2, SMARCD3, SPON1, TNIK, FAM124A, FMR1, GPR37, ZNF737, ANKRD12, SUV39H2, FN1, DUSP9, PTGR3, ATP6AP1, ABCC8, ENPP1, CLTC, PIR, LPL, SMARCA1, ZNF486, PUDP, PRR15, HOXA9, PNMA8A, DOCK9, SMAD4, RPS6KC1, MATK, SCUBE1, FEM1C, NFIX, TRIM37, DLD, ZNF704, ITPRIP, RAB9A, BCL11B, LINGO1, TEP1, RBBP9, EPB41L2, CEP41, FBXO41, HELZ, MIDN, LRATD2, OAZ1, SYNGAP1, PKIA, FERMT3, COX6C, HBEGF, ATP6V1G3, PTPRB, AGO2, TSPAN12, SLC4A5, ZNF736, YEATS4, FGD6, DCXR, ITGA6, SCARA3, GNG4, SYDE1, LRRC75A, PDPN, GABRD, PFN2, FGFR1, MAPRE2, MMP15, NPC1, RPRD1B, SLC35D3, MEF2C, ZNF671, ST3GAL1, CIRBP, ACSS1, REEP3, SHISA2, CTBP2, RPL18A, ZNF275, GNAS, HMGXB3, ZNF525, EFNB2, MPPED1, DELE1, TGIF1, PCCA, RUNX3, MBD6, RAB22A, KCNMA1, ELAVL2, LRRC37A, MACF1, KLHL1, HYCC2, ZIC5, RFX6, XRN2, SEMA3F, TMEM100, APP, TDP1, COL4A5, CGNL1, CCAR1, INSR, DENND5B, OSER1, SCN2B, ST6GAL1, NECTIN1, ARMCX5, PBLD, BMP5, RAB18, GDNF, MICU3, KCNN3, AKR1B1, PCK2, BCORL1, RETREG2, MAN2A1, EPOP, GPR27, ZIC2, GNL1, SCN3A, PITRM1, SYDE2, ATP7A, MNMIP1, MYO10, GFM2, HMGB3, FYN, CAV1, GATM, CHD5, APLN, COL18A1, BCL2L1, HSBP1L1, CNNM1, KLC1, CTNNBL1, SNAPC5, ITGAV, GNS, TMEM184A, B4GALT5, CRISPLD1, INTS10, PGCKA1, NEDD4L, CTC1, ZNF337, CNOT7, LRP10, KCTD12, ZNF681, SMTNL2, BORCS5, EOLA1, CLMN, ATP6V0E1, CSNK1A1, ZFHX4, UBXN1, NEU3, ATXN1, DPYSL2, DIAPH1, ZNF502, CYP27A1, C19orf44, FOXF2, AMOT, FASN, NBN, WDR86, ZFP82, ZMYND8, JMJD6, OBI1, NOS1, PCDH9, ASH2L, FARP2, UTS2B, SPOCK1, KRT15, PSIP1, NDUFAF6, ATP8A2, LETM2, SEMA6C, PIGX, TERF1, ADAMTS8, CDKN2A, NPDC1, GALNT12, DLX5, MGAT1, TGIF2, IDI1, CRB3, EMD, CPED1, UBXN8, FOXN4, ERI1, RBM20, RSPO4, PITX2, NECAB1, NPR1, SERPINB9, SLC35A4, SBK1, DUSP4, PPT2, HSD17B10, YES1, KBTBD6, CYSTM1, LIPK, VPS4B, TMEM74B, DND1, ZFYVE26, ESRRB, PSMG2, RHOBTB3, HYPK, GEMIN8, RTN4RL2, CHAMP1, TP53I11, POFUT1, GALNT5, SCN2A, REEP4, SEC23B, ZNF703, TRMT2A, TMEM245, UAP1L1, SNX33, RGPD8, SLC39A14, HTRA1, HDDC2, YBX3, NAPA, PTRH2, NDC80, HOXD10, UBAP2, SKIDA1, IGF2R, ADAP2, KIAA1549, RNF187, DCLK1, PPP1R1A, CDX2, FDFT1, SLC16A4, GNG7, MALT1, ZNF285, TBKBP1, ITGB1, ARMC10, KDM2A, CDH1, FBXL12, DDX23, PRTFDC1, SAP30L, EGFL7, VPS11, CEBPZOS, NCOA6, TET1, XPOT, PIGT, LIMCH1, IL7, PTPDC1, H3C6, TTC39B, EDA, CHCHD3, SCRN3, BNIP3, PLD6, MRGBP, TCEANC, NRP1, BAG6, MCM5, MLLT10, KPNA2, ZC3H13, KMT2D, SIM2, SDC3, LRP11, TTLL4, FRRS1, UBR7, ADNP, GLYATL2, IFI27L2, NABP1, FOXF1, PTCD1, SOCS4, SNAPC4, CCNH, LRATD1, SLC26A2, UBQLN2, YWHAB, GSTT2B, RPL30, FAM53C, CCNT1, DOK3, ZNF610, MYL12A, MAP3K9, CRYZL1, GGH, APLF, ARRDC4, ANK3, ZNF706, OLIG1, ZNF468, DTD1, ELAPOR2, ACVR1C, VSX1, BEND7, EPHB1, FKBP10, GPHRA, POLR3A, FAM167A, GGA1, CPNE3, CTPS2, LYN, FAHD2A, DAPK1, NMU, CEMIP2, PAX5, WNT5A, HECW1, DNAH11, PLSCR4, GBA1, CNPY1, MDGA1, ZNF385B, TTI1, PCGF5, ITM2B, PPIL3, PAMR1, KHDRBS3, RNF25, EPCAM, SEC24C, TMC5, WDR55, NOVA2, PATZ1, PTGER4, CBLL1, VCF1, DCLRE1C, NECAP2, CRNKL1, HERC4, TIMM21, TBC1D4, HSPA13, DRC2, HDLBP, NR1D2, HLA-DOA, HMGN2, AP3B2, AK7, MCTP1, SLC25A44, RALGDS, HIGD2A, RXRA, MIMS2, SLAIN1, LTB4R2, SLC25A12, CLCN6, MTERF3, ZNF852, ZFAND1, PLPP3, TRIM13, SFMBT2, TMEM45B, TOX3, CA5B, NEFL, TMEM185A, ZSWIM5, ZNF22, ALDH2, MAP2K4, FAM149A, NQO1, EEIG2, RETREG1, SCN4B, LONRF1, GSC, AGAP4, COX7C, BMP6, APOM, HNRNPA1L3, RPL7, TRIM24, SMAD9, KIN, DEPTOR, PDE8B, HERPUD1, PDAP1, DZIP1, PDE5A, PTER, SETBP1, OAF, RIPK4, GDF6, STUM, NEU1, TGFB1I1, TRAPPC9, ATAD3B, GPAT3, ZNF146, UBR5, WARS1, MRNIP, MTFR1, DXO, ZEB1, CCDC47, PDGFC, CHCHD1, COBLL1, TUSC2, UBL4A, DNAJC1, PAQR8, AFG3L2, GRB10, DDAH2, CD72, HMCN1, COL26A1, CEBPG, VWA2, FSTL1, ZNF711, SCN5A, ZNF558, OR51E2, NPB, MVB12B, NTF3, TMEM106B, SORBS1, HSPA1B, ZFPM2, CALM2, MBD1, PCDHAC2, ETS1, PRRG1, EBF3, RGS7, STC2, ACADVL, IFRD1, RAB11FIP4, LRP6, ENPP2, CARMIL3, PTGER3, STON1, ADCYAP1R1, MTERF4, DDX39B, IFFO2, ZNF257, SYNE3, C5orf24, SLC16A14, SOX11, ICAM5, EN2, VPS36, STAU1, VAV1, UQCRQ, PPP1R3B, STAT3, LHX1, GDPGP1, NEMP2, UNC13A, UQCC3, RIDA, SORBS3, KCNK6, STK24, SULF2, TUBD1, PLPP4, TAF3, MASTL, ZSWIM8, BCAS4, TPGS2, NGEF, FBH1, SOS2, ATG14, SLC16A2, LYPLA1, EXOC7, AGPAT5, CCNQ, TTLL7, SAR1A, BEND4, PCDH7, BIVM, STK11, TDRP, VSTM4, AGAP9, COLGALT1, MIP, TNS1, SDC4, CASK, RIOK3, DNM1, MYC, SERPINE2, KBTBD7, MTHFD1L, SLC7A2, GADD45GIP1, MTMR1, LZTS1, ZFYVE28, AKIRIN2, RPE, CEP192, BABAM2, KCNH2, CCNYL1, COL27A1, EYA2, DMWD, LGALS8, PLEKHM3, LRP8, LEPR, GTPBP3, MZF1, DPY19L4, GDI2, PFKP, IFNGR2, TRDN, MZT1, ACOX1, CAMK2N1, DDHD2, SMIM10L2A, NRARP, NUFIP1, DLX6, SLC38A12, TPP2, RBM19, IRF5, FBXO32, FADS2, CCHCR1, NSUN6, DMRTA1, LRRCC1, EDA2R, SLC6A8, CIDEB, BNIP3L, EMILIN3, SIX2, PIP4K2A, MIB1, VRK1, FAM32A, DPH6, CDH23, UTP14C, LBHD1, MEOX1, GALNT14, SPATA18, STK17A, RPS6KA2, ARHGAP19, CIBAR1, ADD2, LIN7A, ZNF277, TNFRSF10B, IRS2, MRTFA, POLR2L, GUCY1A2, YIPF6, NMNAT2, ASAP2, ADAM9, PHF21B, SFRP1, KLHL41, LOXL1, FRZB, MERTK, NECTIN4, SPRYD7, TAP1, TRIM38, DERL3, TRPC4AP, L3MBTL1, ARHGAP42, LONRF2, PLEKHM1, PI4K2B, EPHX2, UBL5, ME2, ERC1, DNHD1, LRP2, EFEMP1, GABARAP, FZD6, ZNF354C, COLEC12, ZNF880, TLX1, MOXD1, ZNF197, ADAM23, MEIOC, ATP5F1A, PTGIS, CHMP1B, SLIT3, TRAPPC8, KCNIP3, CDADC1, TRDMT1, KSR2, B3GNT5, THBD, ME1, ADARB1, CDC16, SRPK2, PODXL, PMP22, TMEM132E, ZNF808, SLC12A7, COL6A1, ACBD7, SC5D, PRRT1, PNCK, CRTAP, PRDX1, CLYBL, SACK1D, AMDHD2, ATP1A3, DSC2, SAPCD2, FAT2, PHOSPHO2, RPS6KA6, TK1, GAS1, STAM, COMMD3, C2CD2, FCHSD1, KIFBP, HSPA1A, CABYR, ATG2A, CAMKK1, PHLDA3, TPD52L1, PIH1D1, TSHZ3, ARHGAP18, SCG3, MAFB, CYP26A1, NCKAP5L, BLNK, TFDP1, DNAJB2, ANKRD33B, BHLHE41, TMEM171, RAD23A, SLC7A5, KCTD9, GOLGA3, MTX3, FBLN5, ZNF407, SYP, TMEM108, MRPS16, ARL4C, RHBDL3, ZIK1, MCUB, KCNB1, ZDHHC22, GRIK3, STX7, NRCAM, FAM131B, KCNS3, DHTKD1, GPC6, MTM1, CHST15, SPTBN4, INSM1, YARS1, TRANK1, KIAA1549L, ADGRG2, BET1, RAB8A, CHRD, ATP6V1B2, NMT2, WDR7, GAREM1, ACBD5, WNT7B, COG3, ZNF185, FAM216A, TUNAR, PYGL, UBR3, SUMO1, TRAK2, IMPACT, GOLGA7B, PGPEP1, ZNF471, ATP6V1B1, SCN3B, MINDY1, PSAP, THOC3, STS, ZFYVE1, PPP1R18, RPS20, LACTB2, MYO1D, AFF2, TUG1, ARHGEF26, TRIP12, UBR4, ZNF443, GALNT16, ALS2, THAP5, USP6NL, ALS2CL, PSMG4, SRD5A3, CFI, CLU, AHCY, SLC36A1, DPYSL4, PLEK2, SEPTIN3, CYTH2, BRINP2, TASOR2, APOE, CRTAC1, ERC2, LHPP, CACNA1C, SHC1, FOXI3, FUT1, ST7, SLC68A1, COL4A1, PPP4R3A, SEC22B, IER5, FBLIM1, CREG2, ADA, BICC1, LMO2, CPNE1, ARPC1A, CLVS2, OPTN, EGFL8, NSUN4, ZNF793, NBEAL1, CYP2S1, ZCCHC2, IFT38, TIMM23, TMEM163, BCL2L12, EDIL3, ZSCAN9, SEPTIN6, SFRP2, STAT2, TFCP2L1, CBFA2T3, TIMM44, CALM1, FBXO8, MCTS2, ALKBH4, MDN1, RGL4, STXBP4, GNL3L, ETS2, LSM4, MYO6, FGD1, CAPN13, PRKACB, KAT14, LAMTOR5, MBNL2, KATNAL2, IGF2BP1, H4C9, SEC61A2, RFTN1, EML1, SMARCA4, NOP9, BOC, MYL12B, PEX26, STAU2, PXDN, CDC123, TMEM259, CCND1, CCNL2, SIDT2, IPMK, ARHGAP28, GTF2F1, WWP1, ZNF627, GCNT2, RPIA, WDR18, TRIB3, LASP1, LAMA3, H2BC12, TMTC4, CTSB, SOX21, MMP2, FAM120C, IRX6, TM7SF2, NEIL2, MAP2, PRELID3B, BORA, HGF, LPIN3, ZKSCAN8, NUDCD3, RBM17, MYO1C, LPAR3, ZNF136, LMCD1, MT-ATP8, PDCL3, RSL1D1, NSDHL, ERGIC2, IGF2, MYOM2, EFHD1, FZD5, IFIH1, SCARA5, MSL3, CTH, THOC1, SLC35B2, FOXK2, FOXA2, RBM38, SLC39A7, CHML, WIPF1, SYT14, PLXNA4, ANP32B, KXD1, NAP1L2, SF3A2, BPNT2, ITPA, BCAP31, ZNF217, CAP2, MMP24, ATG9A, ADGRL2, IFITM1, ANTXR2, MAN2B1, INPP5D, SLC60A2, ZNF8, ZFYVE16, OGFRL1, RAB5B, ESD, PRKAR2B, POFUT4, CFAP299, STC1, MFHAS1, SF3B1, SPRED3, ZSCAN26, TUBGCP3, GPR39, ALKAL1, MID1, TSC22D1, ZFP64, RNF122, KIAA1958, ALX1, PREX2, IL18BP, ARID5B, PPP4R4, INO80D, POLD2, CACNA2D2, HR, PEG10, RAB39B, CEP131, DAGLB, PPDPF, CSNK1D, FAM50B, PLCD4, USP5, POLG2, CDCP1, H2AZ2, CYP24A1, HTR7, TOR1AIP2, TAOK2, PHLDA1, KLHL14, ADAMTS9, SEMA6B, CPE, EGLN2, FNBP1L, CRYL1, VWA8, SPAG1, MRPL39, TSC22D3, TGS1, MIS18A, COL25A1, SMIM8, G3BP2, LUZP1, CTTNBP2, LGI2, PTDSS1, SLC13A4, BORCS8, TCAF1, CA12, GPALPP1, ZNF587B, CD164, TOB2, BMS1, RAP2A, CERS4, ARHGAP29, RPL19, LCP1, PNKD, DSG2, DOCK4, SLC10A5, ARL2BP, MGAT2, FBXW4, TLN1, BAIAP2L1, DMXL1, BCAP29, DLL1, EIF4E2, HMG20B, TBXT, PSME2, TESC, RPS10, EPC1, GDAP1, HACD1, PIBF1, RAB11FIP1, EHBP1, KIF17, DLX2, SLC38A11, PHYHD1, SPART, SAP30BP, AIFM2, COPS9, JPH1, COQ10B, ENOSF1, CXCL6, HLA-DPB1, SLC25A32, SARAF, AGAP6, TAPBPL, DOCK6, MARVELD1, TOP3B, IL4R, SEPHS1, NET1, POU3F1, EPHB4, COL17A1, CCND2, MED4, CDKN1B, VAPB, METAP1D, FASTKD1, EGLN1, HLA-DPA1, SLC16A8, TRIQK, TPX2, CCDC177, SH3GL1, ABHD3, TNFRSF12A, RNF44, NAA20, ZNF91, ARK2N, RAB30, MRPL15, ZNF83, ATF5, CCDC50, SHOC2, ENPEP, TSPAN7, NKAP, RBMS2, CUL4B, ZNF677, CAMK2B, PEAK1, MCM7, NQO2, TC2N, FAM219A, KANSL1L, ZNF133, GLMP, SLCO4C1, EIF4EBP1, WDR37, GOSR2, MRPS7, GSDMB, MAFG, ARFGEF1, NPTXR, VMA21, WDR73, EPHB2, PPARGC1A, CKAP2, CSE1L, EFNB1, WASHC2C, HEY2, GRB14, C8orf34, SOX6, PTPN13, MSS51, RAI14, NEB, RMC1, PTP4A1, TPD52, MBOAT2, MRPS31, DEXI, CANT1, SERINC4, CCDC138, TRIM47, SOSTDC1, STAT1, ORC5, BEX1, NIPSNAP2, EIF2S2, CHD2, LARGE1, CA8, PCDHB5, STAMBPL1, FSTL4, RGS16, SYT16, SERTAD1, SPATA6, TRMT9B, ETV1, SLC47A1, VIM, FAM3A, ZBTB21, TNS3, DNMT3B, PDK4, MTSS1, PTPRU, S100A4, KLF7, MBNL1, JMJD1C, SNRNP70, ELP3, RSL24D1, TRIM41, POU3F3, SYT6, TUSC3, ZNF433, TTC7B, IRGQ, EGFR, FRS2, PIF1, SLC24A2, PCDH19, IFT52, RFLNB, ZDHHC2, ADGRG6, PLXNA2, SOWAHB, GIPR, COL5A2, PIGU, NALF2, SYTL1, HLA-B, POLR3G, HRK, ARL5B, ACADSB, PHGDH, TPCN2, TSC1, POLR3F, SLC25A37, ZNF667, B3GAT1, KPNA6, RALY, DBF4B, POGLUT3, PDZD4, SLC4A8, COG6, NR2E1, SYNDIG1, REDIC1, SLC38A10, RIPPLY3, UNC5C, PDE1B, BPTF, MYT1, WNT3A, CHMP4C, EIF1AX, LPGAT1, CCNE2, PRKCSH, AGO1, FTSJ3, SLU7, PRKCH, SRCAP, FGFR4, SLC7A11, LIPT2, VMP1, MEX3A, PADI2, FSD1, DENND2A, RNF5, FAM50A, RHOU, URGCP, TMEM167A, C1QBP, RNF217, RTN4RL1, PPP2R2C, VPS37A, ODAD2, RGMA, MCL1, UBE2C, DBI, ACE, HOXC6, ACSBG1, CHGB, DAB2IP, PARM1, SLC25A23, PTX3, BAALC, ZNF701, IRAK1BP1, SLC19A3, VARS2, SQSTM1, RPSA, CALCOCO1, C8orf88, PTPN6, PHC3, UNC5B, CABLES2, CBX1, ADGRB1, SLC9A6, EMX1, LPIN1, AFF3, LSM11, CHDH, TAFA5, HIP1, SSH3, TP53, NCK2, ARL16, NHS, RAC2, ITPRID2, POP5, CDC14A, CACNA2D3, PPP4R1, GSS, HM13, NIBAN1, BASP1, STK36, HEMK2, CARM1, TCEA1, MAPK11, MTHFD2, RAB36, TMEM68, ANKRD1, ASS1, KDM5A, TP53RK, TM9SF4, MED13, WSCD1, TRIB1, TMEM43, SCIN, CCN2, KBTBD11, EIF1, DHX16, NR5A2, FGF5, SUCLA2, PARD6B, SCML1, EBF2, HOXA13, NKAIN1, GTF2H2, CYFIP2, H2AC6, SAMTOR, HMGCLL1, SSPN, SEPHS2, GRIP2, ABCB1, FGFR3, FAT3, ALG5, KIT, PHEX, VAT1L, NADK2, ALX4, LIF, NKX1-2, HLCS, SIRAL2, TNFRSF19, CARS2, KIAA0513, RHOB, NCKAP1L, BSN, NPTX2, TTC19, UQCRB, BCL11A, TM2D2, STMN3, GLA, LHFPL5, PAX1, FUNDC2, LIPH, PAXX, PFDN1, YBX2, TPT1, FKBP11, PCIF1, WNT5B, PFDN4, EXOSC4, SMARCE1, ACAD8, LGR5, ZNF700, ZNF292, CPLX2, RSU1, GPR180, HSPA12A, DENND1C, TMEM178B, CCDC178, AGAP3, ANKRD50, SAMD8, SP6, VSTM2B, BMPR1B, TOMM34, SRC, ILF3, PLEKHB2, RAI2, ALCAM, ZNF557, STX1B, PUS7, NCS1, MAMLD1, ZRANB1, HOXD11, TAL1, SLC35E1, GZF1, KPNA3, NANP, ZNF785, RMDN1, ZMAT2, PAX2, MET, HEXIM1, PSMA7, MPP1, GDI1, EMX2, LARP4B, TPRG1L, CASP10, SIRPA, SRGAP3, ACTA2, ZC3H10, B3GALT5, MN1, ALDH5A1, CHST9, PBXIP1, ARPC2, DNAJC9, SH3BGRL3, GREB1L, PLLP, HOXD4, ACE2, CETN2, AFAP1L2, BZW1, PAPSS2, DNAJB12, XPO7, ELAVL1, PCNX4, CDNF, POPDC1, PRDX2, UBAC2, ECHDC2, RIT1, CAMK2G, NUDT5, ECD, RIMS4, CLIC5, KCNC1, ADCK2, GPRC5B, ZNF682, GJB2, TMEM178A, ZNF607, BRD8, SOX2, GALNT18, ZSWIM2, SH2D5, MXD1, TMEM179, WDR75, ZFTRAF1, PRICKLE2, RTTN, RPL10, WIF1, TMEM168, DDX42, LYPD1, GPT2, FGF9, HOXC9, PGBD5, LRRC37A2, RNASEH2B, DMPK, WFDC2, MGLL, UGGT1, ZMYND11, FSCN1, ADGRF3, ADAMTS15, SEMA3A, TUBB4A, SUPT5H, SIRT7, ZNF219, TRAF3, POFUT3, MCPH1, GPR12, KANK3, VGLL2, CA2, POU4F1, FES, CCDC124, CACNA1D, TFPI, ZNF652, SLC1A1, UNK, EGR1, SULF1, ADGRV1, ADGRL1, ALDH1A3, ENOX1, KIF26B, EPHA8, CYTH1, ZC3H8, EPB41L5, SCRN1, SDHAF4, MAP6, CACNB2, ZNF423, PANK3, ATAT1, MAP3K3, RYR1, PRSS23, PAX7, ZBTB37, DST, GNL3, ZNF827, CST3, OAS3, PTPRC, CTSZ, UBE2Z, FLI1, MRPL32, PLCG1, ZNF300, KLHL3, RNF128, COQ10A, EMP2, PDZD8, CDH4, GNG2, KLF5, NTM, FXYD6, PPP1R3G, ERCC6, NUP85, GTF2F2, NXT2, CSF1, TAGLN, FEZF1, PPP1R37, DIS3, CTSO, MSRB3, RCC1L, EXOSC8, MAP3K2, ITGA8, ANAPC1, LRRC59, SPATA31H1, TSG101, C1RL, TDRD3, SLC25A15, CDH3, TANC1, ZNF888, SEMA3C, SPTSSB, AHNAK2, ARHGEF7, UBE2E1, CCDC17, UBXN2B, AZIN1, CAV2, SERHL2, ELP2, SRPX, DNAJA1, ZNF568, DKC1, CSRNP3, SFRP5, CEMP1, GINS1, NDUFA2, NEBL, WHR1, SLIT1, GPM6B, SNX11, NAA40, FRK, CYRIA, GRID1, SPIN4, CLK1, SRGAP1, IRAK1, GPR75, IPO5, ASXL3, CD44, GATA4, CFDP1, RRM2B, NFE2L2, FAXDC2, TMEM132B, SMO, RAP1GAP, CPEB4, PKDCC, OLFM1, MECP2, ATXN1L, EGFLAM, NRN1, CAMK4, PAQR5, CDHR1, ARMC1, RAB2A, RB1CC1, DLEC1, EPN1, TGFA, MINDY3, CSRP1, NAV2, H1-2, IQCN, DENND1B, CXCL12, ENTPD6, TENM4, ROCK1, STXBP5L, TXNL4A, CDKN2C, NHSL1, ABAT, TLR1, CEP44, MICB, SEMA6D, FAM149B1, IGFBPL1, MT-ND4, KCNJ2, BTBD2, DBN1, RBMS3, ATN1, NBDY, SGCE, ANXA2, NDUFA10, DYNLRB1, GP1BA, CEP15, PHF20, POLR1B, AGTPBP1, FRMPD4, GJC1, TULP4, SPSB2, ZNF334, CSPG5, CSRP2, SMAD2, OGFR, PHACTR1, CCDC25, RBP5, ZNF516, AP3M1, GMEB1, FBXL18, PPP3CB, EPB41L4B, MTDH, SPHK1, PPIA, IDS, MFAP3, PLXNA1, LONP1, FMN2, LHFPL6, SPOCK2, ALG6, TNFRSF10D, HDAC9, CD99L2, PTEN, RPRM, VCF2, MAPK8, NCOA4, TSPAN33, FAM171B, JPT1, ABCB10, MEGF11, DYNC1I1, STX16, DARS2, RBM39, CUX2, IRF3, EPB41L1, TIMM23B, NPLOC4, OXLD1, SLCO3A1, GNAO1, C1orf216, RPL15, EBPL, VEGFC, ZMIZ2, GDF9, ZBTB10, PBK, SH3BGR, UQCC1, BAZ2B, PPP3CC, HSPA14, MXI1, PDE4D, FBXO44, COL11A2, COL19A1, RPN2, SLC6A11, PRDM8, ORC3, TUBB6, RNF144B, HARS1, STAT6, NAB1, CLSPN, HOXC13, ZNF142, PCYT2, FARP1, RAE1, BMP7, LINS1, TEX264, ZWINT, RPL17, CAMKV, VLDLR, EOLA2, SPRY2, SLC12A6, CMAS, RUMY1, SLC6A9, WNT8B, CDHR3, REPS2, TSPAN18, GCA, SMIM43, MARCHF8, GK, TXNRD1, BCR, ZNF791, ELOVL7, NDUFB3, SERINC3, FUBP1, ZBED6, TMEM121, GOLPH3L, CNN3, FER, RIPK2, ZC2HC1A, ZNF24, RUMY4, DESI1, KCNG1, BRI3, PTPN1, RBMXL1, NSMCE1, CR1L, PLAAT3, SNF8, COL4A2, PRPF18, STARD13, CUL9, NAMPT, ERLIN2, HAT1, COL2A1, IBTK, LRRN2, SLC39A6, ATOX1, GGA3, TRRAP, CMBL, ABHD16A, PDZRN3, SOX7, FAM78A, KCNK15, GOLIM4, SLC6A16, MMD, SUPT4H1, RMI1, PGF, NDUFS1, FOXO1, SOX9, SLC30A7, LURAP1L, CDH24, ZNF816, ROR1, SLC24A4, TSN, ARMH4, CGREF1, DYNC2LI1, USP32, PTPRE, TWIST2, RUMY2, INA, GLIS3, EIF4E3, SLC37A1, UNC13D, CENPH, LIG3, ITPK1, LSM14B, PPP1R16B, BMPR2, MARVELD3, ADGRB2, STAT4, PCMTD2, ORMDL2, AOX1, MBD5, ANKRD46, PROK2, APLP1, MYLIP, RNF144A, ASNS, LRRIQ1, TUBGCP6, PARP3, RALGAPB, SLC25A16, ZSCAN23, SLC2A13, ANKIB1, NREP, SLC35D4, NGRN, WNK4, PDGFA, TTBK2, SLC1A4, PNMA2, TTL, YOD1, RTKN2, CEP76, NRDE2, ZKSCAN1, HGS, CTNS, VBP1, ERBB4, HCN4, BRCC3, ZNF582, STK17B, OTUD7B, CCDC183, MAPK8IP2, EPHA7, OAT, IFT57, ASPH, TMEM69, CDKN2B, ZNF441, HTR6, PMPCB, PFKFB2, ATG16L1, DIS3L2, TADA2A, NUPR1, ARHGAP31, SLC18A2, CLVS1, NRXN2, DNAAF19, RADX, USP54, SRSF6, SGCB, TMEM229B, FBXO25, DISP1, ATP9B, SDK2, OXR1, NAV1, ARMCX3, MUC6, ARRDC3, ST8SIA4, ASTN1, COL24A1, PLIN4, NELFCD, EIF4EBP2, SHISA3, YWHAZ, CCDC137, ZNF395
Column: 41467_2018_4462_MOESM8_ESM.xlsx-3-Unnamed_7
Caption: the presence of 2687 differentially expressed genes (DEGs), 57% of which were downregulated and 4**3**  Supplementary Data 3

Genes (105): RADX, PTPRC, ST8SIA4, MLLT10, PDE4D, RHOBTB3, METAP1D, GDI2, ARID5B, PDGFC, INO80D, SEMA3A, TRDMT1, RNF217, FBXL17, COL5A2, EPC1, SPAG6, PITRM1, PTPN13, MGAT2, CACNB2, HDAC9, LIN28B, ALX1, CDKN2B, EPHA7, KLHL14, NEBL, WDR7, COBLL1, TANC1, FGF5, WDR75, COMMD3, SYDE2, RBMS3, CHD2, SEMA3D, EDIL3, SLC38A11, ZSWIM2, ARRDC3, DNAJC12, PTER, RBM20, LRRCC1, BMPR1B, PCDH9, ZFYVE16, ZMYND11, ZFPM2, DENND1B, CCDC50, TRDN, MECOM, REEP3, ZFHX4, JMJD1C, PCDH7, TPD52L1, LAMA2, NFE2L2, DNAJC1, CDKN2A, ATP9B, STK17B, ATP6V1G3, BPTF, CDKN2C, MINDY3, ARL5B, NIBAN1, MEF2C, VMP1, PRR15, LIPK, HMGCLL1, BMI1, RPIA, SNF8, CEP44, BAZ2B, FBXO8, ANK3, TFPI, NR2F1, MBNL1, CDKN1B, DST, BMPR2, PITX2, HGF, REDIC1, ACTA2, LRRIQ1, CSRNP3, BMP5, CCNH, PRKACB, KLHL1, PTEN, ERBB4, FRZB, PPP3CC
Column: 41467_2018_4462_MOESM9_ESM.xlsx-4-Supplementary_Data_4_Genes_differentially_expressed_in_SETBP1-G870S_vs_Empty_293_FLP-In_lines_whose_promoter_is_occupied_by_SETBP1-G870S; 41467_2018_4462_MOESM9_ESM.xlsx-4-Unnamed_7
Caption: the presence of 2687 differentially expressed genes (DEGs), 57% of which were downregulated and **4**  Supplementary Data 4

Paper: PMC5989213 (part 2 of 2)
